Paper: PMC3892949
Source: Rummagene, which extracts columns of genes from supplementary tables. Genes are given as human symbols even where the study used another organism, and not in the table's order.

Column: v1.xml-Table_1-Gene
Genes (16): TPH1 HLA-DQB1 CYP2D6 CSMD1 DRD2 DISC1 WBP1L MC4R DRD1 DTNBP1 ZNF804A MTHFR HTR2C TCF4 COMT CACNA1C
